Paper: PMC11382430
Gene lists read by software from the paper's tables and supplementary files (Rummagene). Names were converted to human gene symbols, whatever the organism studied; row order is not kept.

Column: 12967_2024_5628_MOESM1_ESM.xlsx-Additional_file_1-gene_name
Genes (347): SEMA3F, EHD3, NBEAL1, SUSD5, SCARF1, NRROS, CNOT6, MAN2A1, FAM117B, CPNE5, CDH5, PLVAP, TAL1, HDAC5, LMO2, MRFAP1, BRWD3, TJAP1, CYGB, TMEM255B, IHO1, NDFIP1, RASGRP3, VWF, EGFLAM, ANO1, ITGB3, SOX17, PSEN1, TMEM163, CLOCK, SPI1, PTPRR, ROBO4, STARD3, DENND2A, PALD1, SLC6A1, SDR16C5, ST8SIA4, ITPRIPL1, LIPH, RAPGEF1, KMT5B, ASPHD2, FAM167B, RAB38, PIK3AP1, TRA2B, DIPK2B, IL1RAP, PIK3CB, ITGB6, QPRT, ACBD3, UAP1, CCL11, LPCAT2, SYNE3, ZNF280B, FKBP1B, TBXA2R, TARBP1, INO80D, LSR, FGD4, CD55, TBX2, USP20, GLDC, ACSL3, P4HA2, TLR3, LIMA1, METTL21A, ITGAV, EFHD1, ATP6V1D, C14orf93, ABCC10, MIER3, GRID1, GAN, GBGT1, HSPA12B, ASAP2, CAST, SYPL2, RASL10B, USHBP1, MED17, PGBD5, CDR2L, CYYR1, C19orf12, GNGT2, GREB1, CTH, CYB561A3, PHF19, TDG, HSP90AA1, C17orf100, GNG8, NOCT, TCAP, SH2B3, MYCT1, ZNF670, TEK, HOXD3, TRIM36, HRC, IFNE, TMEM64, CD93, NCF4, PRELID2, NOS1AP, RAP2B, PAQR7, LAMA4, SOX18, S1PR1, SEMA6B, ITPRID2, PROB1, COMMD3-BMI1, ATP8A1, BICDL2, ERRFI1, GPR20, HSD17B7, IGF2BP1, UQCC2, ANO2, SP2, BEST1, THUMPD2, SMG1, INKA1, HSPA4L, CCDC3, TMEM240, DNAJB2, EGFL7, NUP210, RSPRY1, SLC5A4, DHDDS, SLC10A6, PPM1F, OCLN, PATJ, MOB2, RASIP1, NOTCH4, RNF223, TBCC, ARHGAP32, ADCY4, LRRC25, HYCC2, PPP2R2A, OR51E1, KCNN3, CHI3L1, FLT1, FEZ1, MMRN2, EXOC3L2, KLHDC3, HECW2, ACAN, ALKBH2, VPS37B, HOXD9, NECTIN4, CYB561, LILRB5, THRA, GULP1, SFXN1, CLC, CAPN2, ARL11, APLNR, SPTBN2, ABHD3, AVPR1A, HIVEP3, P2RY6, NET1, ACVRL1, CD200, FAM13C, CDR2, LRBA, FLT4, EPAS1, CLDN1, ADAMTSL5, PIN1, NAALADL1, COL13A1, CD34, HLX, P4HA1, AFDN, FAM110D, PEX39, TAS1R3, TENT5A, ST3GAL2, SH2D3C, LINGO1, PCDH17, NFXL1, ETV1, SIX4, ZNF366, OGDHL, SRMS, COL5A3, ORMDL3, NR2C1, ZNF488, FNBP1L, NUP54, EPHA2, DHRS7, GNG11, LRP3, KDR, CPPED1, ACP5, TBC1D2B, RIOK3, GABARAPL2, PCDH12, PREX1, SDC4, ARHGAP21, ENPEP, LYPD6, LRRC1, EBF1, FCN3, PPIP5K2, CGRRF1, ZNF227, DBT, ZMAT5, PLEK2, CXCL12, GOLGA6L9, CSF2RB, ACTR10, PRR5L, LARP1B, ETNK1, MFNG, USP53, RAMP3, GPX1, ONECUT3, ISY1-RAB43, CLEC14A, SLC35A3, NDUFAF3, ZNF79, PCDHGC3, EIF4A2, RFLNB, TRPC6, SOX5, GPR4, MAVS, PKD1L1, ALCAM, CCDC120, NOVA2, SCARB2, TUFT1, ZRANB3, NPTX2, ENG, BCL6B, ADGRF5, LCN6, MPP1, TRIM56, FDX2, MARVELD2, PAWR, NRIP2, PTPRO, FCAMR, SLC35A1, ZDHHC2, PDS5A, C2orf15, PRKCI, FARS2, ENTPD3, SPTLC2, WTIP, UCK1, PPP1R15B, FDFT1, PAQR3, GIPC3, SYT8, GTF2E2, UROS, TIE1, NEURL1B, KL, CUL9, GJA4, PDPR, FLNB, CDYL2, ARHGEF15, DIPK1B, DYSF, CA4, LRATD2, ANGPT2, GMFG, FRMD4A, MSN, CNPY3, KCNK1, YOD1, ECSCR, CD248, CCM2L, PTPRF, CAP1, MOB1B, ALPL, PPP2CB, CHST2, LRRC10B, KIRREL1, SHE
